Paper: PMC11546154
Gene lists read by software from the paper's tables and supplementary files (Rummagene). Names were converted to human gene symbols, whatever the organism studied; row order is not kept.

Column: main.nxml-Table_3-Targets
Genes (10): AKT1 EGFR ESR1 HIF1A IL1B IL6 PTGS2 STAT3 TNF TP53
